Paper: PMC6336521
Gene lists read by software from the paper's tables and supplementary files (Rummagene). Names were converted to human gene symbols, whatever the organism studied; row order is not kept.

Column: v1.xml-Table_2-Unnamed_0; v1.xml-Table_3-Unnamed_0
Genes (10): CCL5, CXCL10, HMGB1, IL10, IL13, IL17A, IL18, IL4, IL5, TLR4
